Paper: PMC13606357
Source: Rummagene, which extracts columns of genes from supplementary tables. Genes are given as human symbols even where the study used another organism, and not in the table's order.

Column: v1.xml-Table_3-Protein
Genes (6): CTSF, ICAM4, OXT, SNAP29, TIMD4, TP53I3
